Paper: PMC4768678
Source: Rummagene, which extracts columns of genes from supplementary tables. Genes are given as human symbols even where the study used another organism, and not in the table's order.

Column: peerj-04-1682-s004.xlsx-Sheet1-Unnamed_1
Caption: total of 511 and 171 differentially expressed genes in pituitary and adrenal cortex, respectively (**Table S1**)  Differentially expressed genes identified from pituitary and adrenal cortex contrasts  Click here for additional data file
Genes (71): ABHD11, ADAMDEC1, AHSG, ALB, APOA2, APOC3, BPIFB4, C3orf52, CCK, CD1B, CD5L, CIDEA, CLDN7, COL5A3, CREM, CXCL8, DGAT2, DPYSL3, FAM43A, FGA, FGB, FGG, GAL, GAP43, GATA5, GEM, HAO2, HMX1, HP, HRH3, IL23A, INSIG1, ITIH4, LY6K, MADCAM1, MAP1B, MED1, MMP1, MRPL33, NELL1, NGFR, NPB, NPY, PCK2, PLEKHB1, PPP1R1C, PPP1R27, PPP1R3G, PROM1, PRPH, PRXL2B, RPS27L, S100A14, S100A5, SAT1, SHH, SIK1, SLC25A25, SNCG, SPOCK3, STMN2, SYT1, TKTL1, TM4SF20, TNMD, TTR, TUBB2B, UBE2U, UCHL1, UGT1A6, VCAN

Column: peerj-04-1682-s004.xlsx-Sheet1-Unnamed_6
Genes (370): ABCA9, ABLIM2, ACTR3B, ADAM11, ADAM23, ADAMTSL3, ADAP1, ADCY1, ADD2, ADGRB1, ADORA1, AGRP, AGT, AK5, AKAP6, ALDH3A1, ALDOC, ANKRD63, ANKS1B, APBA2, AQP4, ARPP21, ARRB1, ASIC2, ATL1, ATP1A2, ATP2B2, ATP6V1G1, B3GAT1, BASP1, BMERB1, BPIFB4, BRINP1, C1QC, CA10, CA7, CACNA1I, CACNA2D2, CACNG2, CACNG3, CADM3, CALM3, CAMK2A, CAMKV, CAMTA1, CAP2, CCL16, CCL22, CCL5, CD1B, CD3E, CELF5, CHL1, CHN1, CHRM2, CHRNA2, CIMIP7, CKB, CNIH3, CNKSR2, CNTNAP1, COL13A1, COL23A1, COL4A5, CORO1A, CORO2B, CPNE5, CPNE6, CPT1C, CSMD1, CTXN1, CXCL10, CYP46A1, CYRIA, DCLK1, DDAH1, DDN, DGKB, DIRAS2, DLG2, DLG3, DLGAP1, DNAJC6, DOK6, DPP10, DRD5, DSC3, DUSP2, DUSP9, DYNC1I1, ELAVL2, ENC1, ENO2, EPHA5, EPHB6, EPHX4, ERRFI1, FABP2, FABP7, FAM131B, FBXL16, FEZ1, FGF10, FGF13, FGG, FHOD3, FILIP1, FJX1, FMO4, FOXG1, FXYD6, FZD5, GABBR2, GABRA1, GABRA3, GABRA5, GABRB2, GABRD, GAD1, GAD2, GADD45G, GALNT14, GALNT17, GAP43, GAS7, GATM, GCGR, GDA, GDPD2, GEM, GFAP, GHRH, GLRA2, GLRB, GNAI1, GP2, GPM6B, GPR26, GPR31, GRIA1, GRIA2, GRIA3, GRID1, GRIN2A, GRIN2B, GRIN3A, GRM1, GRM3, GRM5, GRM7, GRM8, GZMB, GZMK, H2AC4, HAPLN4, HCN1, HPCA, HPCAL4, HSPA12A, HTR1A, IDI1, IGFBP2, IGSF21, INPP5F, IQCJ, ISLR2, ISM1, ITGAD, ITPKA, JAKMIP1, JCHAIN, JPH3, KALRN, KCNC2, KCNF1, KCNG1, KCNIP2, KCNJ4, KCNQ3, KCNQ5, KCNV1, KIAA1549L, KIF5A, KIF5C, LAMP5, LARGE1, LARP6, LINGO1, LRFN5, LRP2, LRRC55, LUZP2, MBD3L1, MBP, MEF2C, METTL21C, MGAT5B, MMD, MPPED1, MRPL33, MUC13, MYH13, MZB1, NAPB, NCALD, NCAN, NCDN, NCS1, NDNF, NDRG2, NDRG4, NECAB1, NEFH, NETO1, NETO2, NEUROD2, NEUROD4, NEUROD6, NGEF, NHLH2, NKAIN4, NKX6-2, NPB, NPTX1, NPTX2, NPTXR, NPY, NR2E1, NR4A1, NR4A2, NRGN, NRK, NRN1, NRXN2, NTM, NTS, NWD2, OLFM1, OLIG1, PACSIN1, PAK1, PAPPA2, PDE1A, PDE6G, PDXP, PDYN, PDZD4, PHACTR3, PHYHIP, PLCB1, PLP1, PLXDC1, PLXNA2, PLXNA4, PNCK, POU2AF1, POU3F2, PPP1R16B, PPP1R27, PPP2R2B, PPP2R2C, PRKAR1B, PRKCB, PRMT8, PTK2B, PTPN5, PTPRC, PTPRO, PTPRT, RAB11FIP4, RAB3A, RAB6B, RASD1, RASGRF1, RASGRF2, RASGRP1, RBFOX1, RELN, RGS4, RGS7, RGS7BP, RNF112, ROBO2, RPH3A, RPS27L, SATB2, SCD, SCN1B, SCN2A, SCN2B, SCN3B, SCN4B, SCTR, SEC14L3, SEMA3D, SEZ6, SEZ6L, SFTPD, SGK1, SH3GL2, SHC3, SIK1, SIT1, SLAMF7, SLC12A5, SLC17A7, SLC1A2, SLC1A3, SLC30A3, SLC32A1, SLC35F1, SLC35F4, SLC4A10, SLC60A1, SLC6A1, SLC6A11, SLC6A17, SLC6A7, SLC8A2, SLCO1C1, SLIT1, SLITRK1, SNAP25, SNAP91, SNCB, SNX10, SORCS1, SORCS3, SPATC1L, SPOCK1, SPTSSB, SRMS, SST, SSTR1, STMN4, STX1A, STXBP6, SUB1, SULT4A1, SV2B, SVOP, SYN1, SYNGR4, SYNPO, SYNPR, SYT1, TAC1, TAGLN3, TBR1, TFF1, THY1, TKTL1, TMEFF2, TPBGL, TPPP, TSHB, TTR, TTYH1, TUBB2B, TUBB4A, TYRO3, UBE2QL1, VSTM2A, VXN, WASF1, WNT1, YWHAG, YWHAH, ZNF365, ZNF385B
